Paper: PMC9225800
Source: Rummagene, which extracts columns of genes from supplementary tables. Genes are given as human symbols even where the study used another organism, and not in the table's order.

Column: 41385_2022_537_MOESM3_ESM.xlsx-Modules-Day_1
Caption: modules of co-expressed genes at day 1 and day 7, respectively (Fig. 3a). The M**2**  Supplementary Table 2
Genes (1603): A2M, AASDH, ABCA1, ABCE1, ABCG2, ABHD5, ABI1, ABRACL, ACAA2, ACADM, ACAT2, ACBD7, ACLY, ACO1, ACOT13, ACP5, ACSL1, ACSL4, ACSM2A, ACSS2, ACTB, ACTG1, ACTR3, ADA2, ADAM10, ADAM17, ADD3, ADGRF1, AFF4, AFTPH, AGPS, AHR, AIF1, AIMP1, AK2, AK3, AK5, AK6, AKR1A1, AKR1C1, AKR1C3, AKTIP, ALCAM, ALDH7A1, ALDH9A1, ALOX12, ALOX5AP, ALYREF, AMY1B, ANAPC10, ANAPC11, ANAPC13, ANAPC16, ANAPC2, ANKRD22, ANKRD30BL, ANKRD49, ANP32B, ANXA1, ANXA2, ANXA5, ANXA7, AOAH, AP1G1, APIP, APLP2, APOBR, APOE, APOOL, APP, AQP9, ARCN1, ARF4, ARFGAP3, ARFIP1, ARG2, ARHGAP15, ARHGAP18, ARHGDIB, ARHGEF35, ARL15, ARL17B, ARL2BP, ARL6IP1, ARL6IP5, ARL8B, ARLN, ARPC1A, ARPC2, ARPP19, ARRDC3, ASAH1, ASF1A, ATF1, ATF6, ATL3, ATOX1, ATP13A3, ATP13A5, ATP1A1, ATP1B1, ATP2A2, ATP2B1, ATP5F1B, ATP5MG, ATP5MJ, ATP5MK, ATP5PB, ATP5PD, ATP5PO, ATP6AP2, ATP6V0A1, ATP6V0D2, ATP6V1B2, ATP6V1C1, ATP6V1D, ATP6V1E1, ATP8B4, AZGP1, AZIN1, B3GNT5, B4GALT1, B4GALT5, BACH1, BANF1, BAZ1A, BAZ2B, BBOX1, BCL2A1, BCLAF1, BHLHA15, BHLHE40, BIRC3, BKGD, BLOC1S1, BNIP2, BOD1L1, BORCS7, BRCC3, BRK1, BTBD2, BTBD6, BTF3L4, BTN1A1, BTNL8, BZW1, C11orf58, C12orf75, C18orf32, C1GALT1, C1QC, C1orf162, C20orf144, C3, C3AR1, C4BPA, C4orf33, C5AR1, C5orf58, C6orf62, C7orf25, C9orf72, C9orf85, CA6, CAB39L, CABP5, CALB2, CALCOCO2, CALM2, CALR, CALU, CANX, CAP1, CAPNS1, CAPRIN1, CAPZA1, CAPZA2, CAPZB, CARD16, CASP4, CASP6, CAT, CBR3, CCDC144A, CCDC186, CCDC25, CCDC47, CCDC59, CCDC88A, CCIN, CCL18, CCL2, CCL20, CCL28, CCL4, CCL5, CCL7, CCL8, CCNC, CCNG1, CCNL1, CCNQ, CCPG1, CCR1, CCR10, CCRL2, CCT2, CD14, CD1C, CD2, CD24, CD274, CD2AP, CD36, CD3D, CD3G, CD44, CD46, CD47, CD48, CD52, CD53, CD55, CD58, CD59, CD63, CD68, CD69, CD74, CD83, CD84, CD86, CDC20, CDC50A, CDC7, CDK12, CEACAM6, CEBPZ, CEL, CENPU, CEP112, CEP15, CEP170, CETN2, CFAP141, CFI, CFL1, CFLAR, CGGBP1, CH25H, CHCHD1, CHCHD3, CHCHD7, CHML, CHMP2A, CHMP2B, CHMP3, CHMP5, CHORDC1, CHP1, CHRDL2, CHRM2, CHRNA7, CHURC1, CIRBP, CIRSR, CISD1, CKS2, CLC, CLCA4, CLDN12, CLDN4, CLDN7, CLDN8, CLEC18A, CLEC2B, CLEC2D, CLEC4E, CLIC4, CLINT1, CLK1, CLTC, CLU, CMC1, CMC2, CMPK1, CMTM6, CNDP2, CNIH4, CNN2, COA3, COBLL1, COMMD1, COMMD2, COMMD6, COMMD9, COPB1, COPB2, COPG1, COPS2, COPS4, COPZ1, CORO1C, COX14, COX20, COX5A, COX6B1, COX6C, COX7A2, COX7A2L, COX7B, COX8A, COXFA4, COXFA4L3, CPM, CPN1, CPXCR1, CRABP1, CRABP2, CREB3L1, CRIP1, CRIPTO, CRIPTO3, CRYAB, CSDE1, CSH1, CSN1S1, CSNK2A2, CSNK2A3, CSTA, CT45A5, CTNNA1, CTNNAL1, CTNNB1, CTSA, CTSB, CTSC, CTSD, CTSH, CTSL, CTSS, CXADR, CXCL1, CXCL10, CXCL11, CXCL16, CXCL17, CXCL2, CXCL3, CXCL8, CXCL9, CXXC4, CYB5A, CYB5B, CYBB, CYBRD1, CYLD, CYP27A1, CYP2F1, DAB2, DAD1, DAP, DAPK1, DAZAP2, DBI, DCAF6, DCTN2, DCUN1D1, DDAH1, DDT, DDX1, DDX3X, DDX5, DDX6, DECR1, DEFB1, DEFB125, DEFB128, DEGS1, DEK, DENND10, DENND1B, DENND4C, DGCR6L, DHRS7, DIAPH3, DICER1, DMAC1, DMRTC1B, DMXL2, DNAJA1, DNAJC12, DNAJC15, DNAJC19, DNAJC21, DNAJC3, DNAJC8, DNAJC9, DND1, DNM1L, DNTTIP2, DOCK10, DOCK11, DOK3, DPPA3, DPY30, DPYSL2, DRAM2, DSC2, DSE, DSG2, DSTN, DUSP1, DUSP6, DVL1, DYM, DYNC1I2, DYNLL1, DYNLT1, DYNLT3, E2F6, EAPP, EDF1, EEF2, EGR1, EHF, EI24, EIF1AX, EIF2AK2, EIF2S3, EIF3A, EIF3E, EIF3H, EIF3I, EIF3J, EIF3K, EIF3L, EIF3M, EIF4A1, EIF4A2, EIF4E, EIF4EBP2, EIF4G2, EIF4H, EIF5, ELAPOR1, ELF1, ELF5, ELL2, ELOVL1, ELOVL5, ELP3, EMC2, EMC7, EMP3, ENAH, ENO1, ENPP5, ENY2, EPCAM, EPHX3, EPSTI1, ERBIN, EREG, ERGIC2, ERV3-1, ESD, ESRP1, ETFA, ETFRF1, ETS2, ETV3, ETV6, EVI2A, EVI2B, EZR, FABP3, FABP4, FAHD1, FAHD2A, FAM133B, FAM174A, FAM3B, FASN, FBLN2, FBXO11, FBXO7, FCER1G, FCGR1A, FCGR2A, FCGR2B, FCGR3A, FCHO2, FDCSP, FDFT1, FERMT2, FFAR2, FGL2, FIGN, FKBP1A, FKBP4, FMO1, FNBP1L, FNDC3A, FOLR1, FOS, FOXB1, FPR3, FTH1, FTL, FTMT, FTO, FUBP1, FUCA1, FYB1, G0S2, GABARAP, GABARAPL2, GABPA, GABRP, GAPT, GAS2L3, GASK1B, GBP1, GBP5, GCA, GCC2, GDI2, GEMIN6, GFPT1, GFUS, GGCT, GGTA1, GID8, GIMAP4, GINM1, GJA1, GK, GK3, GLA, GLIPR1, GLRX, GLUD1, GLYATL2, GM2A, GMFG, GNAI3, GNAQ, GNG12, GNG2, GNPNAT1, GNPTAB, GNS, GOLGA5, GOLGA6L10, GOLPH3L, GOT2, GPATCH11, GPBP1, GPN3, GPNMB, GPR107, GPR137B, GPR146, GPR160, GPR171, GPR174, GPR183, GPR19, GPR31, GPR34, GPR39, GPR63, GPR65, GPR84, GPRC5B, GPX4, GPX8, GRAMD2B, GRAP, GRK3, GSK3B, GSR, GSTA1, GSTA3, GSTA4, GSTO1, GSTT4, GTF2B, GTF2H1, GTF2H5, GTF3C6, GZMA, GZMK, H2AC1, H2AC12, H2AC21, H2AC8, H2AZ1, H2BC12, H2BC18, H2BC5, H3C11, H3C2, H4C1, H4C2, H4C3, HADHA, HAT1, HAUS4, HCLS1, HCST, HDLBP, HEATR5A, HECTD1, HERC3, HERPUD1, HEXB, HGF, HGSNAT, HIBADH, HIBCH, HIF1A, HIGD2A, HINT1, HLA-B, HLA-C, HLA-DMB, HLA-DPA1, HLA-DPB1, HLA-DQA1, HLA-DRA, HLF, HMGCR, HMGCS1, HMGN3, HNRNPA1, HNRNPA2B1, HNRNPH2, HNRNPL, HNRNPU, HOOK1, HP, HPGD, HRCT1, HSBP1, HSD17B4, HSP90AA1, HSP90AB1, HSP90B1, HSPA1A, HSPA5, HSPA8, HSPE1, HSPH1, ICAM1, IDI1, IER3IP1, IFI16, IFI30, IFI44, IFI44L, IFIH1, IFIT1, IFIT2, IFIT3, IFITM3, IFNA10, IFNA17, IFNA6, IFNAR1, IFNB1, IFNGR1, IFNK, IFT20, IFT25, IFT57, IGHMBP2, IGSF6, IGSF9B, IK, IL13RA1, IL18, IL1A, IL1B, IL1RN, IL20RB, IL2RA, IL6, IL6ST, IL7R, ILF2, IMP3, IMPACT, IPO5, IPO7, IQGAP1, IRAK3, ISCA1, IST1, ITCH, ITGA6, ITGB6, ITM2B, IVNS1ABP, JMJD1C, KCMF1, KCNA3, KCNE4, KCNRG, KCTD3, KDELR2, KDM6B, KIAA0232, KIAA1191, KIF5B, KIR2DL4, KLF6, KLHDC10, KLHL2, KMO, KMT2C, KMT2E, KRAS, KRT15, KRT18, KRT6B, KRTAP10-10, KRTAP10-5, KRTAP16-1, KRTAP19-1, KRTAP19-5, KRTAP19-6, KRTAP2-4, KRTAP20-1, KRTAP21-1, KRTAP23-1, KRTAP3-1, KRTAP4-11, KRTAP4-12, KRTAP5-4, KTN1, KYNU, LAIR2, LAMP1, LAMP2, LAMTOR2, LAPTM4A, LAPTM4B, LAPTM5, LARP4B, LBP, LCE1D, LCE2D, LCE5A, LCP1, LCP2, LDHB, LGALS1, LGALS2, LGALSL, LGMN, LHB, LHX5, LIMS1, LIPA, LITAF, LLPH, LMAN1, LMBRD1, LPCAT2, LPL, LPXN, LRIF1, LRRC37A3, LSM10, LSM2, LSM5, LSM6, LSM8, LTA4H, LTF, LY86, LY96, LYN, LYPD1, LYPLA1, LYRM7, LYZ, M6PR, MAL2, MANSC1, MAP1LC3B, MAPK1IP1L, MAPK6, MAPK9, MARCHF1, MARCHF7, MATN3, MATR3, MBNL2, MC3R, MC5R, MCEE, MCL1, MDGA2, MDH1, MDM4, MED21, MEGF8, METAP2, METTL2A, MFGE8, MFSD1, MGP, MGST1, MGST2, MGST3, MICU2, MINPP1, MMADHC, MMD, MNDA, MOB1A, MOGAT2, MORC4, MORF4L2, MPC2, MPP1, MRPL1, MRPL3, MRPL33, MRPL35, MRPL41, MRPL45, MRPL51, MRPS15, MRPS17, MRPS33, MS4A14, MS4A4A, MS4A6A, MS4A6E, MSMO1, MSN, MSR1, MT1A, MT1F, MT1G, MT1HL1, MT1M, MT4, MTFR2, MTHFD2, MTHFS, MTIF2, MTRES1, MTRF1L, MUC1, MUC15, MX2, MXD1, MYL12A, MYL6, MYO6, MYOF, MYSM1, MZT2A, NAA50, NAALADL2, NAB1, NABP1, NACA, NADK, NADK2, NAMPT, NANS, NAP1L1, NARS1, NBN, NCKAP1, NCKAP1L, NDRG2, NDUFA1, NDUFA2, NDUFA5, NDUFAB1, NDUFAF2, NDUFB3, NDUFB5, NDUFB6, NDUFS5, NDUFS6, NEBL, NEDD8, NEK7, NFE2L2, NFIB, NFIL3, NFKB1, NFKBIA, NFKBIZ, NHLRC2, NINJ1, NIPAL2, NIPSNAP2, NLRP2, NLRP3, NME2, NMI, NOB1, NOP10, NOSTRIN, NPBWR2, NPC1, NPC2, NPL, NPNT, NPPC, NR4A2, NR4A3, NREP, NRIP1, NSMCE1, NT5C2, NTN4, NTRK2, NUCB2, NUCKS1, NUCLEOLIN, NUDT21, NUFIP2, NUPR1, NXF2B, OARD1, OAS1, OAT, OBP2B, ODAM, OGFRL1, OGT, OLAH, OLR1, OPRPN, OR10A2, OR10G4, OR10G8, OR10G9, OR13C5, OR13J1, OR14A16, OR1E1, OR1F1, OR1I1, OR1N1, OR2AG1, OR2B11, OR2G3, OR2H2, OR2J3, OR2M3, OR3A3, OR4C12, OR4C16, OR4D1, OR4L1, OR4N4, OR51G2, OR51Q1, OR51V1, OR52E4, OR52E6, OR52E8, OR56A1, OR56A4, OR56B4, OR5AK2, OR5L2, OR5M3, OR6C1, OR6N2, OR6X1, OR7A17, OR7G1, ORM2, OSBPL8, OSMR, OSTF1, OXSR1, P2RY14, PAIP2, PAK2, PAPOLA, PARK7, PARP14, PARP9, PARVA, PBLD, PCBD1, PCBP1, PCDH11X, PCDHB1, PCM1, PCMTD1, PCNP, PCYOX1, PDCD4, PDCL3, PDE4B, PDK4, PDZK1, PDZK1IP1, PELI1, PERP, PFDN4, PFDN5, PGGT1B, PGK1, PHF10, PHF11, PHKB, PHOSPHO2-KLHL23, PICALM, PIGH, PIGR, PIGX, PIGY, PIK3C2A, PIK3R1, PIK3R3, PILRA, PIN4, PIP, PJA2, PKM, PLA2G7, PLAAT4, PLAUR, PLCZ1, PLEK, PLEKHF2, PLEKHS1, PLIN2, PLP2, PLSCR1, PLXDC2, PLXNC1, PMAIP1, PMS2, PNISR, PNP, PNPLA4, POLE4, POLR1D, POLR2B, POLR2G, POLR2H, POLR2L, POLR3G, POM121C, POMP, POMZP3, PPA1, PPCS, PPIC, PPP1CB, PPP1CC, PPP1R15A, PPP1R7, PPP4R2, PPP6C, PRAMEF1, PRDX6, PRELID3B, PRKAA2, PRKAG1, PRKAR1A, PRKAR2B, PRLR, PRPF40A, PRR13, PRR15L, PRR23C, PRRC2C, PRXL2A, PSAP, PSG8, PSMA3, PSMA4, PSMA5, PSMA7, PSMB3, PSMB4, PSMB6, PSMC2, PSMC5, PSME1, PSME2, PTAFR, PTBP3, PTGER3, PTGER4, PTGR1, PTGS2, PTN, PTP4A1, PTP4A2, PTPMT1, PTPN12, PTPRC, PTRH2, PTS, PUM2, PVALB, PVRIG, PYDC1, PYGL, PYROXD1, RAB10, RAB11A, RAB14, RAB18, RAB1A, RAB21, RAB25, RAB2A, RAB31, RAB42, RAB5B, RAB7A, RAB8B, RACK1, RAET1G, RAET1L, RALB, RALGAPA1, RALGAPA2, RAP1A, RAP1B, RAPGEF2, RARRES1, RASA1, RASEF, RASGEF1B, RASSF6, RBBP4, RBIS, RBM18, RBM39, RBM7, RBMS1, RBP1, RBP7, RCN1, RDX, REEP5, REG3G, REL, RELCH, RESF1, RFTN2, RGCC, RGL1, RGS1, RGS17, RGS2, RHD, RHEB, RHOA, RHOBTB3, RIDA, RIPK2, RIT1, RLIM, RNASE2, RNASE6, RNASE9, RNASEK, RND3, RNF111, RNF130, RNF19B, RNF2, RNF208, RNF213, RNPS1, ROCK1, ROPN1B, RPE, RPF1, RPF2, RPL10, RPL11, RPL14, RPL15, RPL17, RPL18, RPL22, RPL30, RPL31, RPL35, RPL37A, RPL39L, RPL41, RPL8, RPN1, RPN2, RPS14, RPS15A, RPS2, RPS20, RPS23, RPS25, RPS27L, RPS4X, RPS4Y2, RPSA2, RRAGD, RRM2, RSL1D1, RTL8C, RTN4RL1, RTRAF, RUNDC1, RWDD2B, RWDD4, RYBP, S100A10, S100A11, S100A13, S100A14, S100A16, S100B, SAA1, SAMD9, SAMD9L, SAMHD1, SAMSN1, SAR1B, SARAF, SAT1, SATB1, SAV1, SBDS, SC5D, SCARB2, SCCPDH, SCD, SCIMP, SCNN1B, SCOC, SCP2, SCPEP1, SCYL2, SDAD1, SDCBP, SDHA, SDHAF3, SDHC, SDHD, SEC11C, SEC14L1, SEC24A, SEC24D, SEC61G, SEC62, SEC63, SECISBP2, SELENBP1, SELENOP, SEMA3C, SEMA3D, SENP6, SEPTIN10, SEPTIN7, SERBP1, SERINC1, SERINC3, SERPINA3, SERPINB2, SERPINB9, SERTAD4, SET, SF3B1, SF3B5, SF3B6, SFPQ, SFRP1, SGK1, SH3BGRL, SH3BGRL2, SH3BGRL3, SHLD2, SHOC2, SHTN1, SIRPB1, SLAMF7, SLC12A2, SLC16A1, SLC16A4, SLC25A33, SLC25A51, SLC2A3, SLC34A2, SLC38A1, SLC38A2, SLC38A3, SLC39A8, SLC43A3, SLC46A3, SLC50A1, SLC5A3, SLC6A14, SLIRP, SLK, SLTM, SLU7, SMCHD1, SMIM14, SMIM19, SMIM2, SMIM7, SMPDL3B, SMU1, SNAP23, SNF8, SNRPF, SNX10, SNX2, SNX6, SOAT1, SOD1, SOD2, SOFU1, SON, SORD, SOS2, SOSTDC1, SPCS1, SPDYE1, SPP1, SPTB, SPTSSA, SQOR, SRGN, SRI, SRP14, SRP72, SRPRB, SRRM2, SRSF10, SRSF3, SRSF5, SRSF9, SSB, SSBP1, SSBP3, SSR1, SSR2, SSR3, SSR4, SSTR5, STAT1, STAT3, STATH, STEAP1, STEAP1B, STEAP4, STH, STK3, STKLD1, STMN2, STX11, STX12, STX3, STX7, STXBP1, STXBP3, SUCLG2, SUDS3, SUMO2, SUPT4H1, SUZ12, SYF2, SYNJ2BP-COX16, SYP, TAB2, TAF13, TAF1A, TAGAP, TALDO1, TANK, TAS2R1, TAS2R19, TAS2R50, TASOR, TAX1BP1, TBC1D15, TBC1D16, TBL1XR1, TC2N, TCEAL3, TCEAL6, TCN1, TCP1, TEAD1, TFEC, TFRC, TGFBI, TGFBR1, TGFBR3, TGIF2LX, THBS1, THOC7, THRSP, THYN1, TIGD3, TIMM23, TIMM8B, TIMM9, TIMP1, TLCD4, TLR2, TLR3, TLR4, TLR6, TLR7, TM4SF1, TM9SF2, TMBIM1, TMBIM4, TMBIM6, TMC5, TMC7, TMCO1, TMED10, TMED2, TMEM123, TMEM126A, TMEM14B, TMEM154, TMEM161B, TMEM167A, TMEM171, TMEM200A, TMEM219, TMEM230, TMEM254, TMEM256, TMEM258, TMEM263, TMEM272, TMEM45A, TMEM59, TMEM60, TMEM69, TMEM87A, TNC, TNF, TNFAIP2, TNFAIP3, TNFAIP6, TNFRSF10C, TNFRSF11B, TNFSF10, TNIP3, TNPO1, TOM1L1, TOMM20, TOX4, TPGS2, TPI1, TPM1, TPMT, TPP1, TRAF1, TRAPPC2, TRAPPC3, TRAPPC6B, TRIM22, TRIP12, TRMT112, TRPS1, TRPV1, TSG101, TSLIG1, TSPAN6, TTC1, TTC23L, TTC9C, TTN, TUBA1B, TUBA3C, TUBA3E, TUBB, TUBB4B, TUG1, TUT7, TXNDC17, TXNDC9, TXNIP, TXNL1, TXNL4A, TYROBP, UBA5, UBB, UBC, UBE2B, UBE2E3, UBE2F, UBE2J1, UBL3, UBL5, UBLCP1, UBQLN1, UBQLN4, UBXN4, UCHL3, UCN, UCP2, UFC1, UFD1, UGCG, UGP2, UGT2B7, ULBP1, UNC119B, UQCC2, UQCRB, UQCRC2, UQCRFS1, UQCRQ, URI1, USO1, USP16, USP34, USP53, USP8, USP9X, USPL1, VAMP3, VAMP8, VDAC1, VIM, VMP1, VN1R2, VPS26A, VPS35, VPS36, VPS37C, VSIG4, VSNL1, VTA1, VTCN1, WASHC4, WDR26, WIPF1, WNT7B, WSB1, XDH, YBX3, YIPF5, YME1L1, YPEL5, YTHDF3, YWHAB, YWHAE, YWHAH, ZBED5, ZBED6, ZBTB34, ZDHHC20, ZEB2, ZFAND1, ZFAND5, ZFC3H1, ZFP36, ZFP36L1, ZFYVE16, ZG16, ZMYM2, ZNF121, ZNF146, ZNF148, ZNF208, ZNF222, ZNF267, ZNF33B, ZNF417, ZNF438, ZNF468, ZNF587, ZNF626, ZNF655, ZNF675, ZNF701, ZNF706, ZNF721, ZNF808, ZNF91, ZRANB1, ZRANB2, ZRSR2

Column: 41385_2022_537_MOESM3_ESM.xlsx-Modules-Day_7
Caption: modules of co-expressed genes at day 1 and day 7, respectively (Fig. 3a). The M**2**  Supplementary Table 2
Genes (1434): A2M, AASDH, ABCE1, ABCG2, ABHD5, ABRACL, ACACB, ACADM, ACAT2, ACBD7, ACLY, ACO1, ACOT13, ACSL1, ACSL3, ACSL4, ACSM2A, ACSS2, ADD3, AGPS, AIDA, AIF1L, AIG1, AIMP1, AK2, AK3, AK5, AK6, AKAP6, AKR1C1, AKR1C3, AKR1E2, AKTIP, ALDH1A3, ALDH7A1, ALDH9A1, ALG13, ALG14, ALG8, ALOX12, AMOT, AMTN, AMY1B, ANAPC10, ANAPC13, ANAPC16, ANKRD17, ANKRD30BL, ANO10, ANP32B, ANXA1, ANXA2, ANXA3, ANXA7, AP1G1, AP1M2, APIP, APLP2, APOE, APOLD1, APOOL, APP, ARF4, ARFIP1, ARG2, ARHGAP18, ARHGAP21, ARHGAP29, ARHGDIA, ARHGEF12, ARHGEF35, ARL1, ARL15, ARL2BP, ARL6IP1, ARL6IP5, ARLN, ARPC1A, ARRDC3, ART1, ASF1A, ASPA, ATAD3C, ATF1, ATL3, ATMIN, ATOH1, ATP13A5, ATP1A1, ATP1B3, ATP2A2, ATP5F1E, ATP5MG, ATP5MJ, ATP5MK, ATP5PO, ATP6AP2, ATP6V0A1, ATP6V1D, AZGP1, B3GAT3, B4GALT1, BAIAP2L1, BAMBI, BANF1, BAZ2B, BBOX1, BCLAF1, BET1, BEX1, BHLHE40, BKGD, BLOC1S1, BNIP3, BOD1, BOD1L1, BORCS7, BRCC3, BRINP1, BRK1, BTBD2, BTG2, BTN1A1, BTNL8, C11orf58, C12orf75, C17orf78, C18orf21, C18orf32, C1GALT1, C1QC, C3, C4BPA, C4orf33, C5orf58, C6orf62, C7orf25, C9orf85, CA13, CA6, CABP5, CALB2, CALHM4, CALM2, CALML6, CALR, CALU, CANX, CAP1, CAPRIN1, CAPZA1, CAPZA3, CARHSP1, CASP5, CASP6, CBR4, CCDC186, CCDC25, CCDC47, CCDC59, CCDC6, CCL20, CCL22, CCL28, CCL4, CCL8, CCNC, CCNG1, CCNL1, CCNQ, CCPG1, CCR10, CCT2, CCT3, CD14, CD1C, CD2, CD24, CD274, CD2AP, CD36, CD3D, CD3G, CD46, CD47, CD59, CD63, CD69, CD74, CD80, CDC20, CDC50A, CDC7, CDH1, CDK12, CEACAM5, CEACAM6, CEBPZ, CEL, CENPU, CEP112, CEP15, CEP20, CETN2, CFAP65, CFI, CFLAR, CGGBP1, CH25H, CHCHD1, CHCHD3, CHCHD7, CHMP2B, CHMP3, CHMP5, CHP1, CHRDL2, CHRM2, CHRM3, CHURC1, CIDEA, CIRBP, CISD1, CKLF, CKS2, CLCA4, CLDN1, CLDN12, CLDN4, CLDN6, CLDN7, CLDN8, CLEC18A, CLEC2D, CLEC4D, CLEC4E, CLIC4, CLIC5, CLINT1, CLK1, CLPX, CLTC, CLU, CMC1, CMC2, CMPK1, CMTM6, CNIH4, CNN3, CNOT6L, COBLL1, COMMD1, COMMD2, COMMD6, COMMD9, COPB1, COPB2, COPS2, COPS4, COPZ1, COX11, COX20, COX6B1, COX6C, COX7A2, COX7A2L, COX7B, COX8A, CPN1, CRABP1, CRABP2, CREB3L1, CRIP1, CRIPTO, CRYAB, CSDE1, CSH1, CSNK2A2, CSNK2A3, CST4, CT45A5, CTNNA1, CTNNAL1, CTNNB1, CTSC, CX3CR1, CXADR, CXCL1, CXCL10, CXCL11, CXCL17, CXCL2, CXCL3, CXCL8, CXCL9, CYB5A, CYB5B, CYBRD1, CYP2F1, DAB2, DAD1, DAP, DAZAP2, DCAF10, DCAF5, DCAF6, DCTN2, DCUN1D1, DDAH1, DDHD2, DDT, DDX1, DDX18, DDX5, DDX6, DEFB1, DEFB118, DEFB126, DEFB128, DEGS1, DENND10, DENND11, DENND1B, DGCR6L, DHRS7, DIAPH3, DMAC1, DMRTC1B, DNAJB11, DNAJB4, DNAJC12, DNAJC19, DNAJC21, DNAJC3, DNAJC9, DND1, DNM1L, DNTTIP2, DOK5, DPPA3, DPY30, DPYSL2, DPYSL3, DSC2, DSG2, DSTN, DYM, DYNC1I2, DYNLL1, DYNLT1, DYNLT3, EAPP, EEA1, EEF2, EGR1, EHF, EI24, EID2, EIF1AX, EIF2B3, EIF2S3, EIF3A, EIF3E, EIF3H, EIF3I, EIF3J, EIF3K, EIF3L, EIF3M, EIF4A2, EIF4E, EIF4EBP2, EIF4G2, EIF4H, ELAPOR1, ELF5, ELOVL1, ELOVL5, ELP3, EMC2, EMC7, ENAH, ENPP5, ENTPD3, ENY2, EPCAM, EPHA7, EPRS1, EREG, ERG28, ERGIC2, ERO1A, ESD, ESRP1, ETFA, ETFRF1, ETS2, ETV3, ETV6, FABP3, FAHD1, FAM156A, FAM162A, FAM174A, FAM3B, FASN, FBLN2, FBXO11, FBXO7, FBXW10, FCGR3A, FCHO2, FDCSP, FDFT1, FERMT2, FFAR2, FGFBP1, FGL2, FIGN, FKBP1A, FKBP4, FKBP9, FMO1, FNBP1L, FNBP4, FNDC3A, FNDC9, FOLR1, FRG1, FTMT, FTO, FUCA1, G0S2, GABARAPL2, GABPA, GABRP, GALNT3, GAPT, GBP1, GBP4, GBP5, GCA, GCC2, GDI2, GFPT1, GGTA1, GID8, GIMAP2, GIMAP4, GIMAP7, GINM1, GJA1, GJA10, GLG1, GLRX, GLT8D1, GLUD1, GLYATL2, GMDS, GNAI1, GNAI3, GNAQ, GNG12, GNG2, GNPNAT1, GNPTAB, GNS, GOLGA4, GOLGA5, GOLGA6L10, GOLPH3L, GOT2, GPBP1, GPR107, GPR12, GPR141, GPR174, GPR183, GPR19, GPR39, GPR84, GPRC5B, GPX8, GRAMD2B, GRAP, GRHL1, GRIN1, GSTA1, GSTA2, GSTA4, GSTT4, GTF2B, GTF2H1, GTF2H5, GULP1, GYPB, GZMA, GZMB, GZMK, H2AC12, H2AC13, H2AC15, H2AC21, H2AC4, H2AC6, H2AZ1, H2BC1, H2BC12, H2BC3, H2BC5, H3C2, H4C2, H4C7, HADHA, HAS2, HAT1, HAX1, HBZ, HCN3, HDLBP, HEATR5A, HECTD1, HGSNAT, HIBADH, HIBCH, HIF1A, HIGD2A, HINT1, HLA-B, HLA-C, HLA-DPA1, HLA-DQA1, HLA-DRA, HLF, HMGCR, HMGCS1, HMGN3, HMGN5, HNRNPA1, HNRNPA2B1, HNRNPH2, HOOK1, HPF1, HPGD, HRCT1, HSBP1, HSP90AA1, HSP90AB1, HSP90B1, HSPA1A, HSPA1B, HSPA5, HSPA8, HSPE1, HTN3, IARS1, ICAM1, ICOS, IDO1, IER3, IER3IP1, IFI16, IFI44, IFIH1, IFIT2, IFIT3, IFNA21, IFNA7, IFNAR1, IFNB1, IFT20, IFT25, IFT57, IFT74, IGHMBP2, IGSF9B, IK, IL18, IL1A, IL1B, IL20RB, IL2RA, IL6, IL6ST, ILF2, IMP3, IMPACT, INTS10, IPO5, IPO7, IQGAP1, IQGAP2, IRF1, ISCA1, IST1, ITFG1, ITGA2, ITGA6, ITGB3BP, ITGB6, ITGB8, ITM2A, ITM2B, IVNS1ABP, JCHAIN, JMJD1C, KCMF1, KCNE4, KCTD3, KCTD9, KDELR2, KHK, KIAA1191, KIF5B, KIR2DL1, KIR2DL4, KLF6, KLHDC10, KMT2C, KMT5A, KMT5B, KRR1, KRT14, KRT15, KRT16, KRT18, KRT23, KRT33A, KRT6A, KRT6B, KRT7, KRTAP10-7, KRTAP16-1, KRTAP19-1, KRTAP19-5, KRTAP19-7, KRTAP2-4, KRTAP20-1, KRTAP21-1, KRTAP23-1, KRTAP4-11, KRTAP5-4, KRTAP5-6, KRTAP6-3, KRTAP9-3, KRTDAP, KTN1, LAIR2, LAMP1, LAMP2, LAMP3, LAPTM4A, LAPTM4B, LARP4B, LARS1, LBP, LCE1D, LCE2D, LCE3D, LCE5A, LDHB, LGALSL, LGMN, LHX5, LIMS1, LMAN1, LMBRD1, LNPEP, LPA, LPL, LRG1, LRIF1, LSM2, LSM5, LSM8, LTF, LY96, LYN, LYPD1, LYPLA1, LYPLA2, LYPLAL1, LYSMD3, LYZ, MACC1, MAD2L1, MAL2, MANSC1, MAP1LC3B, MAPK1IP1L, MAPK9, MARCHF2, MARCHF7, MATN3, MATR3, MBNL2, MCEE, MDGA2, MDH1, ME1, MED21, MEGF8, METAP2, METTL15, MFGE8, MGP, MGST2, MGST3, MICU2, MID2, MMADHC, MMD, MMP16, MMP23B, MOGAT2, MORC4, MPC2, MPZL2, MRPL1, MRPL10, MRPL3, MRPL30, MRPL35, MRPL41, MRPL45, MRPL51, MRPS14, MRPS15, MRPS17, MRPS33, MS4A1, MSANTD3, MSMO1, MSN, MT1A, MT1B, MT1M, MT1X, MTARC2, MTHFS, MTIF2, MTRES1, MUC1, MUC15, MYCN, MYO5B, MYO5C, MYO6, MYOF, MYSM1, NAALADL2, NABP1, NACA2, NADK2, NAMPT, NANS, NAP1L1, NARS1, NBN, NCALD, NCKAP1, NDRG2, NDUFA1, NDUFA2, NDUFA5, NDUFAB1, NDUFAF2, NDUFB3, NDUFB5, NDUFB6, NDUFC2-KCTD14, NDUFS5, NEBL, NEDD4L, NEDD8, NEK7, NFE2L2, NFIB, NFIL3, NFKB1, NFKBIA, NFKBIZ, NHLRC2, NIPAL2, NIPSNAP2, NLRP3, NME2, NME5, NMI, NMRK1, NOB1, NOP56, NOP58, NOSTRIN, NPAS2, NPBWR1, NPBWR2, NPC2, NPHS1, NPM1, NPNT, NR4A2, NR4A3, NREP, NRIP1, NSMCE1, NT5C3A, NTN4, NTRK2, NUCB2, NUCKS1, NUCLEOLIN, NUDT21, NUFIP2, NUPR1, NXF2B, OARD1, OAT, OCIAD2, ODAM, OGT, OLAH, OPRPN, OR10G4, OR10G8, OR10G9, OR10H1, OR10H4, OR10X1, OR12D2, OR13C5, OR13J1, OR1A1, OR1D2, OR1E1, OR1E2, OR1F1, OR1L3, OR1S2, OR2B11, OR2C1, OR2H2, OR2L2, OR2M7, OR2V2, OR4A5, OR4C12, OR4C3, OR4D1, OR4D10, OR4K1, OR4L1, OR4N2, OR4N4, OR4S1, OR51G2, OR51T1, OR51V1, OR52B4, OR52E4, OR52E8, OR52I2, OR52N2, OR56A1, OR56A4, OR5AR1, OR5L2, OR5M1, OR5M10, OR5M3, OR6B1, OR6C3, OR6C76, OR6N2, OR7C2, OR7G3, OR8K3, OR8U3, OR9G1, ORM2, ORMDL1, OSMR, OXSR1, P2RY13, P2RY14, PA2G4, PAIP2, PALS1, PARK7, PARP14, PARVA, PAWR, PBDC1, PBLD, PBOV1, PCBP1, PCDH11X, PCLAF, PCM1, PCMTD1, PCYOX1, PDCD4, PDCL3, PDZK1, PDZK1IP1, PELI1, PERP, PFDN4, PFDN5, PGK1, PGRMC1, PHF10, PHKB, PHOSPHO2, PHOSPHO2-KLHL23, PICALM, PIGH, PIGR, PIGY, PIH1D2, PIK3C2A, PIK3R1, PIK3R3, PIN4, PJA2, PKP4, PLA2G12A, PLAAT4, PLAC8, PLCZ1, PLEKHA3, PLEKHS1, PLGRKT, PLIN2, PLP2, PLSCR1, PLSCR4, PMAIP1, PMP22, PMPCB, PNISR, PODXL, POLR1D, POLR2B, POLR2F, POLR2G, POLR2K, POLR2L, POLR3G, POMZP3, POP7, POU5F1, PPCS, PPIC, PPP1CC, PPP1R12B, PPP1R15A, PPP1R27, PPP1R7, PPP4R2, PPP6C, PRAMEF1, PRDM1, PRDX4, PRDX6, PRELID3B, PREPL, PRKAA2, PRKAR2B, PRLR, PRPF40A, PRR13, PRR15L, PRR23C, PRRC2C, PRRG1, PRXL2A, PSAP, PSCA, PSG6, PSMA2, PSMA3, PSMA4, PSMA5, PSMB3, PSMB6, PSMC2, PSMC5, PSME2, PTGER3, PTGR1, PTGS2, PTN, PTP4A1, PTP4A2, PTRH2, PTRHD1, PTS, PVALB, PYGO1, PYROXD1, RAB11A, RAB14, RAB15, RAB18, RAB1A, RAB21, RAB25, RAB2A, RAB40A, RAB7A, RAB8B, RAB9B, RACK1, RAD50, RAI14, RALGAPA1, RALGAPA2, RAP1A, RAP1B, RAPGEF2, RASEF, RASSF6, RASSF9, RBBP4, RBIS, RBM39, RBM7, RBMS1, RBP1, RBP7, RBPMS, RCN1, RDX, REEP3, REEP5, REG1B, REL, RELCH, RFTN2, RGS1, RGS2, RHEB, RHOBTB3, RHOH, RIDA, RIPK2, RNASE9, RNASEK, RND3, RNF115, RNF19B, RNF2, RNF208, RNPS1, ROPN1B, RPAP3, RPF1, RPL10, RPL15, RPL17, RPL18, RPL22, RPL30, RPL31, RPL37A, RPL39L, RPL41, RPN2, RPS13, RPS14, RPS15, RPS15A, RPS2, RPS23, RPS27L, RPS4Y2, RPS6KA3, RPS6KB1, RRM2, RSL1D1, RSRC2, RTL8C, RTN4RL1, RTRAF, RUNDC1, RWDD1, RWDD2B, RWDD4, RYBP, S100A10, S100A13, S100A14, S100A16, S100A7A, S100B, S100G, S1PR5, SAA1, SAMD9L, SAMSN1, SAR1B, SATB1, SAV1, SBDS, SC5D, SCAMP1, SCARB2, SCD, SCFD1, SCGB1D4, SCNN1B, SCOC, SCP2, SCPEP1, SCYL2, SDHA, SDHAF3, SEC11C, SEC14L1, SEC24A, SEC61G, SEC62, SECISBP2L, SEL1L, SELENBP1, SELENON, SELENOP, SELL, SEMA3D, SENP6, SEPTIN10, SEPTIN7, SERBP1, SERINC1, SERINC2, SERPINA3, SERPINB2, SERPINB9, SERPINE2, SERTAD4, SET, SF3A3, SF3B1, SF3B5, SF3B6, SFRP1, SH3BGRL2, SIRT7, SIX1, SKIL, SLC12A2, SLC16A1, SLC16A4, SLC17A5, SLC25A1, SLC25A2, SLC25A33, SLC34A2, SLC35G6, SLC38A1, SLC38A2, SLC38A3, SLC39A8, SLC46A3, SLC4A2, SLC50A1, SLC51B, SLC5A1, SLC5A3, SLC6A14, SLCO4C1, SLIRP, SLTM, SMARCA1, SMC3, SMC6, SMCHD1, SMIM14, SMIM19, SMIM2, SMIM7, SMPDL3A, SMPDL3B, SMU1, SNRPC, SNX2, SNX6, SOD1, SOD2, SOFU1, SON, SORD, SOS2, SOSTDC1, SPAG11B, SPANXC, SPCS1, SPDYE1, SPP1, SPPL2A, SPRING1, SPRR1A, SPRR1B, SPRR2A, SPRR2D, SPRR3, SPTSSA, SQOR, SRFBP1, SRI, SRP72, SRPRB, SRRM2, SRSF10, SRSF3, SRSF5, SRSF7, SRSF9, SSB, SSR1, SSR2, SSR3, SSR4, SSTR5, SSX5, ST8SIA4, STAP1, STAT1, STATH, STEAP1, STEAP1B, STEAP4, STH, STK3, STKLD1, STX11, STX12, STX7, STXBP1, SUCLG2, SUDS3, SUZ12, SVBP, SYF2, TAF13, TAL2, TANK, TAS2R20, TAS2R31, TAS2R50, TASOR, TATDN1, TAX1BP1, TBC1D15, TBC1D16, TBL1XR1, TC2N, TCEAL3, TCEAL6, TCEAL7, TCEAL9, TCIM, TCN1, TCP1, TEAD1, TECR, TGFBR3, TGIF2LX, THBS1, THEM4, THOC7, THRSP, THYN1, TIA1, TIFA, TIGD2, TIGD3, TIMM23, TIMM8B, TIMM9, TJP1, TLR2, TLR3, TLR4, TLR6, TLR7, TM4SF1, TM9SF2, TM9SF3, TMBIM1, TMBIM6, TMC5, TMC7, TMCO1, TMED10, TMED2, TMED5, TMEM106B, TMEM126A, TMEM14A, TMEM14B, TMEM154, TMEM167A, TMEM168, TMEM171, TMEM200A, TMEM254, TMEM258, TMEM263, TMEM272, TMEM45A, TMEM47, TMEM59, TMEM69, TMEM87A, TMEM97, TMPRSS11E, TMSB15B, TMX1, TNC, TNF, TNFAIP3, TNFAIP6, TNFRSF10C, TNFRSF11B, TNFSF10, TNIP3, TNPO1, TOM1L1, TOMM20, TOP2B, TOX4, TPD52, TPGS2, TPI1, TPM1, TPMT, TPR, TRAPPC3, TRAPPC6B, TRDN, TRIM22, TRIM48, TRIP11, TRIP12, TRMT112, TRPS1, TRPV1, TSG101, TSHZ2, TSLIG1, TSPAN6, TSSK2, TTC1, TTN, TUBA1B, TUBA3C, TUBA3E, TUBA4A, TUBB, TUBB4B, TUG1, TUT7, TXNDC17, TXNDC9, TXNL1, UAP1, UBA5, UBE2B, UBE2D1, UBE2E3, UBE2F, UBE2M, UBL3, UBL5, UBLCP1, UBQLN4, UBR3, UBXN4, UCHL3, UFC1, UFD1, UGP2, UNC119B, UQCRB, UQCRFS1, UQCRQ, URI1, USO1, USP34, USP53, USP9X, VMP1, VPS35, VSNL1, VTA1, VTCN1, WASHC3, WDR26, WFS1, WNT7B, WWTR1, XDH, YBX3, YES1, YIPF5, YME1L1, YPEL2, YPEL5, YTHDF3, YWHAH, ZBED6, ZFAND1, ZFP36, ZFX, ZNF121, ZNF146, ZNF148, ZNF33A, ZNF33B, ZNF460, ZNF587, ZNF644, ZNF655, ZNF675, ZNF706, ZNF721, ZNF808, ZNF880, ZNF91, ZRANB1, ZRANB2, ZSCAN20
